Paper: PMC6890706 (part 1 of 5)
Source: Rummagene, which extracts columns of genes from supplementary tables. Genes are given as human symbols even where the study used another organism, and not in the table's order.

Column: 41467_2019_13329_MOESM6_ESM.xlsx-Supplementary_Data_3-Unnamed_1
Caption: to Cluster A and Cluster C separately (Bonferroni-corrected p value < 0.0001; Supplementary Data **3**)  Supplementary Data 3
Genes (11): AASS, ADM, AATF, KRT19, AAAS, ABI3BP, AAMP, A1BG, ABCB7, AEN, ABCA6

Column: 41467_2019_13329_MOESM6_ESM.xlsx-Supplementary_Data_3-Unnamed_2
Caption: to Cluster A and Cluster C separately (Bonferroni-corrected p value < 0.0001; Supplementary Data **3**)  Supplementary Data 3
Genes (12): ABCE1, A2M, ABI2, CDC25A, ACAD8, ADORA2B, ABCB1, ABCA8, AGR2, ACER2, ABCB7, ACTA2

Column: 41467_2019_13329_MOESM6_ESM.xlsx-Supplementary_Data_3-Unnamed_3
Caption: to Cluster A and Cluster C separately (Bonferroni-corrected p value < 0.0001; Supplementary Data **3**)  Supplementary Data 3
Genes (12): ADAM12, ACVR1, ACTA1, ABL1, AK4, ADH5, CHEK2, RAB25, ACTA2, ABI3BP, AGFG1, ABCC1

Column: 41467_2019_13329_MOESM6_ESM.xlsx-Supplementary_Data_3-Unnamed_4
Caption: to Cluster A and Cluster C separately (Bonferroni-corrected p value < 0.0001; Supplementary Data **3**)  Supplementary Data 3
Genes (12): ACVRL1, CDH1, ANPEP, ACTG2, ADSL, AKAP12, ACOX2, ANKRD27, CLDN6, ABCE1, ACTC1, ACTR1A

Column: 41467_2019_13329_MOESM6_ESM.xlsx-Supplementary_Data_3-Unnamed_5
Caption: to Cluster A and Cluster C separately (Bonferroni-corrected p value < 0.0001; Supplementary Data **3**)  Supplementary Data 3
Genes (12): ACTR8, ANLN, ABCF2, AK4, CYP26A1, ALDOA, ACTN3, APLP1, ADCY7, ERBB3, ADAM17, ACVR2A

Column: 41467_2019_13329_MOESM6_ESM.xlsx-Supplementary_Data_3-Unnamed_6
Caption: to Cluster A and Cluster C separately (Bonferroni-corrected p value < 0.0001; Supplementary Data **3**)  Supplementary Data 3
Genes (12): ADH1B, ABCG2, ADAMTS1, ALDOB, ACVR1, ALDH7A1, AREG, DBNDD1, FXYD3, APOBEC3B, ADAM8, ADAM23

Column: 41467_2019_13329_MOESM6_ESM.xlsx-Supplementary_Data_3-Unnamed_7
Caption: to Cluster A and Cluster C separately (Bonferroni-corrected p value < 0.0001; Supplementary Data **3**)  Supplementary Data 3
Genes (11): ALDOC, ARF1, ADAMTS12, SLC44A4, DNMT3A, ABI1, ACVR1B, ADD2, ADAMTS2, BASP1, ADH1C

Column: 41467_2019_13329_MOESM6_ESM.xlsx-Supplementary_Data_3-Unnamed_8
Caption: to Cluster A and Cluster C separately (Bonferroni-corrected p value < 0.0001; Supplementary Data **3**)  Supplementary Data 3
Genes (12): S100P, AMPD3, AMOTL2, AKAP8, BDNF, ADCY3, ADARB1, ASF1A, DSCC1, AEBP1, ABO, AEN

Column: 41467_2019_13329_MOESM6_ESM.xlsx-Supplementary_Data_3-Unnamed_9
Caption: to Cluster A and Cluster C separately (Bonferroni-corrected p value < 0.0001; Supplementary Data **3**)  Supplementary Data 3
Genes (12): ACADM, AGL, SCNN1A, BGN, ASPM, ANGPTL4, DTYMK, AKIRIN1, ANP32E, AGTR1, AKAP8L, AEBP1

Column: 41467_2019_13329_MOESM6_ESM.xlsx-Supplementary_Data_3-Unnamed_10
Caption: to Cluster A and Cluster C separately (Bonferroni-corrected p value < 0.0001; Supplementary Data **3**)  Supplementary Data 3
Genes (12): AGPAT4, AIMP1, EPHA1, APEX1, ACAT2, BMP1, GALNT3, AKR1C1, ANKZF1, ALPL, AKAP9, ATAD2

Column: 41467_2019_13329_MOESM6_ESM.xlsx-Supplementary_Data_3-Unnamed_11
Caption: to Cluster A and Cluster C separately (Bonferroni-corrected p value < 0.0001; Supplementary Data **3**)  Supplementary Data 3
Genes (12): AKAP4, PRSS8, ANXA2, ALMS1, AMD1, AKR1C2, AHI1, CADM1, EPHX3, ATP5PF, AURKA, ACLY

Column: 41467_2019_13329_MOESM6_ESM.xlsx-Supplementary_Data_3-Unnamed_12
Caption: to Cluster A and Cluster C separately (Bonferroni-corrected p value < 0.0001; Supplementary Data **3**)  Supplementary Data 3
Genes (12): ATP5PO, ALDH1A1, ATF3, PALM2AKAP2, ACOT13, ANAPC1, ELF3, CALD1, AVL9, ANGEL2, ALKBH1, ERCC6L

Column: 41467_2019_13329_MOESM6_ESM.xlsx-Supplementary_Data_3-Unnamed_13
Caption: to Cluster A and Cluster C separately (Bonferroni-corrected p value < 0.0001; Supplementary Data **3**)  Supplementary Data 3
Genes (12): AURKA, ETV4, JAML, CALU, ANAPC10, ATP7A, ANGPT1, AP1M2, AKT3, CEACAM6, BIRC5, ACTB

Column: 41467_2019_13329_MOESM6_ESM.xlsx-Supplementary_Data_3-Unnamed_14
Caption: to Cluster A and Cluster C separately (Bonferroni-corrected p value < 0.0001; Supplementary Data **3**)  Supplementary Data 3
Genes (12): TMPRSS4, ALDH1L2, AURKB, ANK2, ACTL6A, B3GALT6, GDF3, ANAPC11, ARL5B, CAP2, BUB1, AMOT

Column: 41467_2019_13329_MOESM6_ESM.xlsx-Supplementary_Data_3-Unnamed_15
Caption: to Cluster A and Cluster C separately (Bonferroni-corrected p value < 0.0001; Supplementary Data **3**)  Supplementary Data 3
Genes (11): ANAPC13, CLDN7, HIKESHI, CAPG, BANF1, B4GALNT2, ATP1A2, GJC1, ANPEP, AMOTL1, ACTR2

Column: 41467_2019_13329_MOESM6_ESM.xlsx-Supplementary_Data_3-Unnamed_16
Caption: to Cluster A and Cluster C separately (Bonferroni-corrected p value < 0.0001; Supplementary Data **3**)  Supplementary Data 3
Genes (12): KNSTRN, ANG, GOLGA7, BCAN, ACTR3, ANGPTL2, AOX1, TACSTD2, ANAPC16, BAX, AURKB, CD44

Column: 41467_2019_13329_MOESM6_ESM.xlsx-Supplementary_Data_3-Unnamed_17
Caption: to Cluster A and Cluster C separately (Bonferroni-corrected p value < 0.0001; Supplementary Data **3**)  Supplementary Data 3
Genes (12): CD59, ANAPC2, CMC2, CLDN3, AUTS2, ANKRD1, ACVR1B, GPR19, APOD, BCL2, BCAT1, ANGPT1

Column: 41467_2019_13329_MOESM6_ESM.xlsx-Supplementary_Data_3-Unnamed_18
Caption: to Cluster A and Cluster C separately (Bonferroni-corrected p value < 0.0001; Supplementary Data **3**)  Supplementary Data 3
Genes (12): APOE, ANTXR1, AZIN1, CDH11, EPCAM, BGN, HELLS, FIRRM, BIRC5, ANGPT2, ACVR2B, ANAPC4

Column: 41467_2019_13329_MOESM6_ESM.xlsx-Supplementary_Data_3-Unnamed_19
Caption: to Cluster A and Cluster C separately (Bonferroni-corrected p value < 0.0001; Supplementary Data **3**)  Supplementary Data 3
Genes (12): BHLHE40, SPINT1, ASPA, BLM, ANAPC5, HESX1, CDH2, BCL2L12, CMSS1, ANGPT4, ACYP1, APOE

Column: 41467_2019_13329_MOESM6_ESM.xlsx-Supplementary_Data_3-Unnamed_20
Caption: to Cluster A and Cluster C separately (Bonferroni-corrected p value < 0.0001; Supplementary Data **3**)  Supplementary Data 3
Genes (12): AQP9, CCNB2, L1TD1, BNIP3L, TSPAN1, BIRC5, ATP1A2, ADA, ANAPC7, BRIX1, CDH6, ANKS1A

Column: 41467_2019_13329_MOESM6_ESM.xlsx-Supplementary_Data_3-Unnamed_21
Caption: to Cluster A and Cluster C separately (Bonferroni-corrected p value < 0.0001; Supplementary Data **3**)  Supplementary Data 3
Genes (12): PLS1, BTF3, ANLN, CDC123, LIN28A, ARC, ATP8B4, BMPR1A, BRS3, ANK3, ADAM10, COL11A1

Column: 41467_2019_13329_MOESM6_ESM.xlsx-Supplementary_Data_3-Unnamed_22
Caption: to Cluster A and Cluster C separately (Bonferroni-corrected p value < 0.0001; Supplementary Data **3**)  Supplementary Data 3
Genes (12): BTG1, CDCA5, CDC50B, BOP1, ADAM17, ARHGAP20, LPAR4, ANO6, AXL, BUB1, ANKLE2, COL12A1

Column: 41467_2019_13329_MOESM6_ESM.xlsx-Supplementary_Data_3-Unnamed_23
Caption: to Cluster A and Cluster C separately (Bonferroni-corrected p value < 0.0001; Supplementary Data **3**)  Supplementary Data 3
Genes (12): ANXA1, BASP1, CA12, BUB1B, COL16A1, CDCA7, ANLN, BRIX1, MCM10, ADAM19, ARHGAP24, PRR15L

Column: 41467_2019_13329_MOESM6_ESM.xlsx-Supplementary_Data_3-Unnamed_24
Caption: to Cluster A and Cluster C separately (Bonferroni-corrected p value < 0.0001; Supplementary Data **3**)  Supplementary Data 3
Genes (12): ADAM20, BUB3, CDK1, KRT8, APBB2, MYBL2, BRWD1, CASP6, APC, ARHGAP25, COL1A1, BBS9

Column: 41467_2019_13329_MOESM6_ESM.xlsx-Supplementary_Data_3-Unnamed_25
Caption: to Cluster A and Cluster C separately (Bonferroni-corrected p value < 0.0001; Supplementary Data **3**)  Supplementary Data 3
Genes (10): ADAM22, NANOG, ARHGEF25, CDKN3, BHLHE41, ST14, APC, BUB1, CAV1, COL1A2

Column: 41467_2019_13329_MOESM6_ESM.xlsx-Supplementary_Data_3-Unnamed_26
Caption: to Cluster A and Cluster C separately (Bonferroni-corrected p value < 0.0001; Supplementary Data **3**)  Supplementary Data 3
Genes (11): ADK, NCAPH, COL3A1, BUB1B, ARHGEF10, CCNG2, RBM47, BMAL1, APC2, BHMT2, CDT1

Column: 41467_2019_13329_MOESM6_ESM.xlsx-Supplementary_Data_3-Unnamed_27
Caption: to Cluster A and Cluster C separately (Bonferroni-corrected p value < 0.0001; Supplementary Data **3**)  Supplementary Data 3
Genes (12): COL4A1, ARSI, ARHGEF2, NOCT, CEBPG, ADNP, BUB3, CBX3, ORC1, BICC1, S100A14, APCDD1

Column: 41467_2019_13329_MOESM6_ESM.xlsx-Supplementary_Data_3-Unnamed_28
Caption: to Cluster A and Cluster C separately (Bonferroni-corrected p value < 0.0001; Supplementary Data **3**)  Supplementary Data 3
Genes (12): INAVA, BMPR1A, CENPA, ORC2, ASPHD2, COL4A2, ADNP2, ARID3A, CCNA2, DDIAS, APOA1, CDKN1A

Column: 41467_2019_13329_MOESM6_ESM.xlsx-Supplementary_Data_3-Unnamed_29
Caption: to Cluster A and Cluster C separately (Bonferroni-corrected p value < 0.0001; Supplementary Data **3**)  Supplementary Data 3
Genes (12): INTS13, CENPE, POU5F1, NQO1, ARL8A, ADSL, COL5A1, CDKN1B, CCNB2, ATP2A2, C1R, APOB

Column: 41467_2019_13329_MOESM6_ESM.xlsx-Supplementary_Data_3-Unnamed_30
Caption: to Cluster A and Cluster C separately (Bonferroni-corrected p value < 0.0001; Supplementary Data **3**)  Supplementary Data 3
Genes (12): CCNC, C1S, CDKN1C, ADSS2, PARPBP, PRDM14, AXL, ARC, TOX3, CENPF, ARPP19, COL5A2

Column: 41467_2019_13329_MOESM6_ESM.xlsx-Supplementary_Data_3-Unnamed_31
Caption: to Cluster A and Cluster C separately (Bonferroni-corrected p value < 0.0001; Supplementary Data **3**)  Supplementary Data 3
Genes (12): COL5A3, CCND1, ASPM, PTK6, CHST2, THEMIS2, ARF4, PRKD3, BACH1, C3, CENPM, AFF2

Column: 41467_2019_13329_MOESM6_ESM.xlsx-Supplementary_Data_3-Unnamed_32
Caption: to Cluster A and Cluster C separately (Bonferroni-corrected p value < 0.0001; Supplementary Data **3**)  Supplementary Data 3
Genes (12): BAG3, CENPN, COL6A2, CHST3, TFF1, CCND2, PWP2, C5orf15, ARHGEF16, AFG3L2, C1QBP, ATF2

Column: 41467_2019_13329_MOESM6_ESM.xlsx-Supplementary_Data_3-Unnamed_33
Caption: to Cluster A and Cluster C separately (Bonferroni-corrected p value < 0.0001; Supplementary Data **3**)  Supplementary Data 3
Genes (12): AGPS, CCNF, MGME1, BCAR1, CLDN4, C6, ATM, RBM4, ARHGEF5, CITED2, COL6A3, CHAF1B

Column: 41467_2019_13329_MOESM6_ESM.xlsx-Supplementary_Data_3-Unnamed_34
Caption: to Cluster A and Cluster C separately (Bonferroni-corrected p value < 0.0001; Supplementary Data **3**)  Supplementary Data 3
Genes (12): C7, BCL2L11, CCT5, CKS1B, GPRC5A, ARID5B, COL5A1, ZGRF1, COL7A1, AHCY, RRP9, AURKA

Column: 41467_2019_13329_MOESM6_ESM.xlsx-Supplementary_Data_3-Unnamed_35
Caption: to Cluster A and Cluster C separately (Bonferroni-corrected p value < 0.0001; Supplementary Data **3**)  Supplementary Data 3
Genes (12): BCOR, AURKB, TJP3, SLC5A6, CKS2, CAPN6, ARL13B, AHSA1, CDC20, TDRP, COL8A2, CP

Column: 41467_2019_13329_MOESM6_ESM.xlsx-Supplementary_Data_3-Unnamed_36
Caption: to Cluster A and Cluster C separately (Bonferroni-corrected p value < 0.0001; Supplementary Data **3**)  Supplementary Data 3
Genes (11): COMP, CSRP2, CDC34, CNIH4, CACHD1, ARPC5, AURKC, AIFM1, BMP1, CRIPTO, KRT18

Column: 41467_2019_13329_MOESM6_ESM.xlsx-Supplementary_Data_3-Unnamed_37
Caption: to Cluster A and Cluster C separately (Bonferroni-corrected p value < 0.0001; Supplementary Data **3**)  Supplementary Data 3
Genes (11): EMC8, CAMKV, ARRB2, CDC6, TXLNG, CCN2, AIM2, COPA, CD302, MAP7, BMP7

Column: 41467_2019_13329_MOESM6_ESM.xlsx-Supplementary_Data_3-Unnamed_38
Caption: to Cluster A and Cluster C separately (Bonferroni-corrected p value < 0.0001; Supplementary Data **3**)  Supplementary Data 3
Genes (12): CRLF1, CD44, CAPRIN2, CDC7, AZI2, COX5A, CXCR4, CKMT1A, ARSB, AIMP1, VRTN, BNC1

Column: 41467_2019_13329_MOESM6_ESM.xlsx-Supplementary_Data_3-Unnamed_39
Caption: to Cluster A and Cluster C separately (Bonferroni-corrected p value < 0.0001; Supplementary Data **3**)  Supplementary Data 3
Genes (12): CASP3, CDCA3, ACKR3, ESRP1, AIMP2, CCN2, WSCD1, BABAM1, ARTN, ABTB3, CSE1L, CDH11

Column: 41467_2019_13329_MOESM6_ESM.xlsx-Supplementary_Data_3-Unnamed_40
Caption: to Cluster A and Cluster C separately (Bonferroni-corrected p value < 0.0001; Supplementary Data **3**)  Supplementary Data 3
Genes (12): POPDC1, ARX, MUC1, BACH1, ZIC3, CDCA5, AK2, CSNK1G1, CDKN2C, CBS, CTHRC1, CCN1

Column: 41467_2019_13329_MOESM6_ESM.xlsx-Supplementary_Data_3-Unnamed_41
Caption: to Cluster A and Cluster C separately (Bonferroni-corrected p value < 0.0001; Supplementary Data **3**)  Supplementary Data 3
Genes (11): DCN, CDO1, VSIR, AKIRIN2, CBX5, SPINT2, CSTB, CDCA7, CXCL1, ASAP3, BANF1

Column: 41467_2019_13329_MOESM6_ESM.xlsx-Supplementary_Data_3-Unnamed_42
Caption: to Cluster A and Cluster C separately (Bonferroni-corrected p value < 0.0001; Supplementary Data **3**)  Supplementary Data 3
Genes (11): CEBPB, BAX, CCAR1, CDCA8, ALDH5A1, ASCL1, CXCL12, FAM216A, CTPS1, DDIT3, ESRP2

Column: 41467_2019_13329_MOESM6_ESM.xlsx-Supplementary_Data_3-Unnamed_43
Caption: to Cluster A and Cluster C separately (Bonferroni-corrected p value < 0.0001; Supplementary Data **3**)  Supplementary Data 3
Genes (11): ALG8, CDK1, CELF2, CTSV, CCNA2, CDS1, DDIT4, CXCL6, BBS4, MEDAG, ASPM

Column: 41467_2019_13329_MOESM6_ESM.xlsx-Supplementary_Data_3-Unnamed_44
Caption: to Cluster A and Cluster C separately (Bonferroni-corrected p value < 0.0001; Supplementary Data **3**)  Supplementary Data 3
Genes (11): BCAT1, ASTN1, DPYSL4, CES1, CCN1, CDK4, CCNB1, DAP3, PLPP2, ALKBH1, L3HYPDH

Column: 41467_2019_13329_MOESM6_ESM.xlsx-Supplementary_Data_3-Unnamed_45
Caption: to Cluster A and Cluster C separately (Bonferroni-corrected p value < 0.0001; Supplementary Data **3**)  Supplementary Data 3
Genes (11): ARMH4, CEACAM7, DBF4, DAB2, ALOX12, CD24, ATOH1, CDKN1C, BCL2L1, DTNA, CFB

Column: 41467_2019_13329_MOESM6_ESM.xlsx-Supplementary_Data_3-Unnamed_46
Caption: to Cluster A and Cluster C separately (Bonferroni-corrected p value < 0.0001; Supplementary Data **3**)  Supplementary Data 3
Genes (11): ELP5, CFD, DUSP1, DCN, BECN1, ALX3, ATP1A4, DCUN1D5, CDC20, CDKN3, TTC39A

Column: 41467_2019_13329_MOESM6_ESM.xlsx-Supplementary_Data_3-Unnamed_47
Caption: to Cluster A and Cluster C separately (Bonferroni-corrected p value < 0.0001; Supplementary Data **3**)  Supplementary Data 3
Genes (11): ANAPC10, CFH, DEK, OVOL2, C19orf12, CHAF1A, EDN2, CDC25A, ATP1B1, BIN3, DKK1

Column: 41467_2019_13329_MOESM6_ESM.xlsx-Supplementary_Data_3-Unnamed_48
Caption: to Cluster A and Cluster C separately (Bonferroni-corrected p value < 0.0001; Supplementary Data **3**)  Supplementary Data 3
Genes (11): C1QTNF4, EHF, CHEK1, CHL1, ATP1B2, ANAPC5, DPYSL3, UTP25, BIRC2, CDC6, EFNA1

Column: 41467_2019_13329_MOESM6_ESM.xlsx-Supplementary_Data_3-Unnamed_49
Caption: to Cluster A and Cluster C separately (Bonferroni-corrected p value < 0.0001; Supplementary Data **3**)  Supplementary Data 3
Genes (11): CHEK2, ANKLE2, EFNA3, MAP3K7CL, CDCA5, ATP1B3, DST, CHRDL1, BIRC3, AP1M2, DTL

Column: 41467_2019_13329_MOESM6_ESM.xlsx-Supplementary_Data_3-Unnamed_50
Caption: to Cluster A and Cluster C separately (Bonferroni-corrected p value < 0.0001; Supplementary Data **3**)  Supplementary Data 3
Genes (11): DTYMK, ANKRD26, ATP2B4, CILP, ECRG4, ECM1, EGFR, CISD1, CEACAM5, BIRC5, CDK1

Column: 41467_2019_13329_MOESM6_ESM.xlsx-Supplementary_Data_3-Unnamed_51
Caption: to Cluster A and Cluster C separately (Bonferroni-corrected p value < 0.0001; Supplementary Data **3**)  Supplementary Data 3
Genes (11): ATP5F1B, EXO1, INKA1, LAD1, BIRC6, ENO1, CDT1, CKAP2, ANP32A, ECM2, COL14A1

Column: 41467_2019_13329_MOESM6_ESM.xlsx-Supplementary_Data_3-Unnamed_52
Caption: to Cluster A and Cluster C separately (Bonferroni-corrected p value < 0.0001; Supplementary Data **3**)  Supplementary Data 3
Genes (11): EZH2, AVL9, ARHGAP8, BIRC7, CKS1B, ENO2, COL16A1, EDIL3, CEBPZ, ANP32B, DIPK2A

Column: 41467_2019_13329_MOESM6_ESM.xlsx-Supplementary_Data_3-Unnamed_53
Caption: to Cluster A and Cluster C separately (Bonferroni-corrected p value < 0.0001; Supplementary Data **3**)  Supplementary Data 3
Genes (10): COL1A1, ADA2, CKS2, TFF3, AXL, ANP32E, FAM3C, EFEMP2, EOGT, ENO3

Column: 41467_2019_13329_MOESM6_ESM.xlsx-Supplementary_Data_3-Unnamed_54
Caption: to Cluster A and Cluster C separately (Bonferroni-corrected p value < 0.0001; Supplementary Data **3**)  Supplementary Data 3
Genes (11): ELN, ANXA13, CYRIB, JUP, AZU1, COL1A2, CER1, ERO1A, BLM, MGARP, CLPP

Column: 41467_2019_13329_MOESM6_ESM.xlsx-Supplementary_Data_3-Unnamed_55
Caption: to Cluster A and Cluster C separately (Bonferroni-corrected p value < 0.0001; Supplementary Data **3**)  Supplementary Data 3
Genes (11): CD24, ERRFI1, B4GALT1, COL3A1, SIMC1, COQ3, BOD1, EMP3, AOC2, CHAF1A, MTFR2

Column: 41467_2019_13329_MOESM6_ESM.xlsx-Supplementary_Data_3-Unnamed_56
Caption: to Cluster A and Cluster C separately (Bonferroni-corrected p value < 0.0001; Supplementary Data **3**)  Supplementary Data 3
Genes (11): COL5A1, AP1G1, BAMBI, TMC5, EMC8, CHEK1, FANCA, PXDC1, BOD1L2, ETS1, ENO2

Column: 41467_2019_13329_MOESM6_ESM.xlsx-Supplementary_Data_3-Unnamed_57
Caption: to Cluster A and Cluster C separately (Bonferroni-corrected p value < 0.0001; Supplementary Data **3**)  Supplementary Data 3
Genes (11): FAP, FANCE, EXT1, BORA, COL5A2, SMIM13, MLPH, BARHL1, AP1G2, COX5B, CHEK2

Column: 41467_2019_13329_MOESM6_ESM.xlsx-Supplementary_Data_3-Unnamed_58
Caption: to Cluster A and Cluster C separately (Bonferroni-corrected p value < 0.0001; Supplementary Data **3**)  Supplementary Data 3
Genes (10): FAS, AP3B1, CRABP2, BARHL2, CHST7, ELMO3, SBSPON, F3, BRCC3, COL6A1

Column: 41467_2019_13329_MOESM6_ESM.xlsx-Supplementary_Data_3-Unnamed_59
Caption: to Cluster A and Cluster C separately (Bonferroni-corrected p value < 0.0001; Supplementary Data **3**)  Supplementary Data 3
Genes (11): ERBB2, COL6A2, AOPEP, BRD4, CSE1L, CKMT1A, GART, FAM162A, BAX, FBLN1, AP3S1

Column: 41467_2019_13329_MOESM6_ESM.xlsx-Supplementary_Data_3-Unnamed_60
Caption: to Cluster A and Cluster C separately (Bonferroni-corrected p value < 0.0001; Supplementary Data **3**)  Supplementary Data 3
Genes (11): CACNB4, FBLN2, FBP1, CLDN6, BBS4, CSRP2, BABAM2, COL6A3, GDI2, APEX1, LLGL2

Column: 41467_2019_13329_MOESM6_ESM.xlsx-Supplementary_Data_3-Unnamed_61
Caption: to Cluster A and Cluster C separately (Bonferroni-corrected p value < 0.0001; Supplementary Data **3**)  Supplementary Data 3
Genes (11): BRSK2, CTNNA1, FOS, FBLN5, DDR1, CADM1, CNTNAP2, API5, BCAR1, COLEC12, GGCT

Column: 41467_2019_13329_MOESM6_ESM.xlsx-Supplementary_Data_3-Unnamed_62
Caption: to Cluster A and Cluster C separately (Bonferroni-corrected p value < 0.0001; Supplementary Data **3**)  Supplementary Data 3
Genes (10): CRABP2, BTG2, FBN1, CTSC, FA2H, COBL, GINS3, FOSL2, BDKRB1, CALD1

Column: 41467_2019_13329_MOESM6_ESM.xlsx-Supplementary_Data_3-Unnamed_63
Caption: to Cluster A and Cluster C separately (Bonferroni-corrected p value < 0.0001; Supplementary Data **3**)  Supplementary Data 3
Genes (11): CRIP1, APOBEC1, CYCS, CBLC, FOXO3, COCH, BTRC, BIN2, GNB4, FBN2, CALML3

Column: 41467_2019_13329_MOESM6_ESM.xlsx-Supplementary_Data_3-Unnamed_64
Caption: to Cluster A and Cluster C separately (Bonferroni-corrected p value < 0.0001; Supplementary Data **3**)  Supplementary Data 3
Genes (11): BUB1, TMPRSS2, FERMT2, ARC, BIN3, GAA, CRABP1, CALU, GPSM2, CRISPLD2, DAP3

Column: 41467_2019_13329_MOESM6_ESM.xlsx-Supplementary_Data_3-Unnamed_65
Caption: to Cluster A and Cluster C separately (Bonferroni-corrected p value < 0.0001; Supplementary Data **3**)  Supplementary Data 3
Genes (11): ARCN1, DARS2, BUB1B, LSR, FGF2, CARD10, GTPBP4, GALK1, CRABP2, BRAT1, CRYAB

Column: 41467_2019_13329_MOESM6_ESM.xlsx-Supplementary_Data_3-Unnamed_66
Caption: to Cluster A and Cluster C separately (Bonferroni-corrected p value < 0.0001; Supplementary Data **3**)  Supplementary Data 3
Genes (11): CTSK, BUB3, GAPDH, DBF4, BRK1, ARFGEF2, H2AZ2, PERP, FLNA, CAV1, CRMP1

Column: 41467_2019_13329_MOESM6_ESM.xlsx-Supplementary_Data_3-Unnamed_67
Caption: to Cluster A and Cluster C separately (Bonferroni-corrected p value < 0.0001; Supplementary Data **3**)  Supplementary Data 3
Genes (11): BSG, ARHGAP11A, CSE1L, GAPDHS, CACUL1, H2AZ1, POF1B, FMOD, DDX18, CXCL12, CBLB

Column: 41467_2019_13329_MOESM6_ESM.xlsx-Supplementary_Data_3-Unnamed_68
Caption: to Cluster A and Cluster C separately (Bonferroni-corrected p value < 0.0001; Supplementary Data **3**)  Supplementary Data 3
Genes (11): ARHGAP19, CTSC, GBE1, DEK, FN1, ANAPC15, CXCL14, CCDC3, BTG1, MYO5C, HDAC2

Column: 41467_2019_13329_MOESM6_ESM.xlsx-Supplementary_Data_3-Unnamed_69
Caption: to Cluster A and Cluster C separately (Bonferroni-corrected p value < 0.0001; Supplementary Data **3**)  Supplementary Data 3
Genes (11): DHX9, INTS13, FOXC2, CYBRD1, POPDC1, RAB11FIP1, PLAAT1, CXADR, CCDC85B, GCK, ARHGDIB

Column: 41467_2019_13329_MOESM6_ESM.xlsx-Supplementary_Data_3-Unnamed_70
Caption: to Cluster A and Cluster C separately (Bonferroni-corrected p value < 0.0001; Supplementary Data **3**)  Supplementary Data 3
Genes (11): DCLK1, FSTL1, ARHGEF1, RGCC, DLAT, MAPK13, GCNT2, CYP26A1, CCND2, CFAP46, HSPA14

Column: 41467_2019_13329_MOESM6_ESM.xlsx-Supplementary_Data_3-Unnamed_71
Caption: to Cluster A and Cluster C separately (Bonferroni-corrected p value < 0.0001; Supplementary Data **3**)  Supplementary Data 3
Genes (11): ARID1A, CYP2S1, KRT7, DLGAP5, CD36, KNSTRN, GLRX, IDH2, DCN, FSTL3, PLET1

Column: 41467_2019_13329_MOESM6_ESM.xlsx-Supplementary_Data_3-Unnamed_72
Caption: to Cluster A and Cluster C separately (Bonferroni-corrected p value < 0.0001; Supplementary Data **3**)  Supplementary Data 3
Genes (11): GPC1, FUCA1, DNMT1, INTS13, CD70, ILF2, DBNDD1, DCX, TICRR, CEACAM1, ARIH2

Column: 41467_2019_13329_MOESM6_ESM.xlsx-Supplementary_Data_3-Unnamed_73
Caption: to Cluster A and Cluster C separately (Bonferroni-corrected p value < 0.0001; Supplementary Data **3**)  Supplementary Data 3
Genes (11): DDR2, MISP, DPP3, FZD8, CDC42EP2, CXADR, ARNT, DCLK1, CFAP54, KDELR2, GPC3

Column: 41467_2019_13329_MOESM6_ESM.xlsx-Supplementary_Data_3-Unnamed_74
Caption: to Cluster A and Cluster C separately (Bonferroni-corrected p value < 0.0001; Supplementary Data **3**)  Supplementary Data 3
Genes (11): ATP2C2, DTL, KPNA2, CDH13, GADD45A, GPC4, ARPC2, DDX18, SYNE4, DKK2, BMERB1

Column: 41467_2019_13329_MOESM6_ESM.xlsx-Supplementary_Data_3-Unnamed_75
Caption: to Cluster A and Cluster C separately (Bonferroni-corrected p value < 0.0001; Supplementary Data **3**)  Supplementary Data 3
Genes (11): LURAP1, CDH3, RNF128, GPI, LBR, DPT, DDX21, ARPC3, CCSAP, GADD45B, DTYMK

Column: 41467_2019_13329_MOESM6_ESM.xlsx-Supplementary_Data_3-Unnamed_76
Caption: to Cluster A and Cluster C separately (Bonferroni-corrected p value < 0.0001; Supplementary Data **3**)  Supplementary Data 3
Genes (11): LGALS8, GRHPR, GAS1, POMGNT2, CNOT11, DSE, MPZL2, ARPC4, CDH4, E2F3, DEK

Column: 41467_2019_13329_MOESM6_ESM.xlsx-Supplementary_Data_3-Unnamed_77
Caption: to Cluster A and Cluster C separately (Bonferroni-corrected p value < 0.0001; Supplementary Data **3**)  Supplementary Data 3
Genes (11): EBNA1BP2, EPS8L1, DZIP1, CDKN1A, C5, MPLKIP, LRP8, GYS1, ASF1A, GEM, DHFR

Column: 41467_2019_13329_MOESM6_ESM.xlsx-Supplementary_Data_3-Unnamed_78
Caption: to Cluster A and Cluster C separately (Bonferroni-corrected p value < 0.0001; Supplementary Data **3**)  Supplementary Data 3
Genes (11): C5AR1, ASH2L, ECHS1, HAS1, ECM2, CALM1, MAD2L1, CHST3, DIAPH2, GJA1, GALNT7

Column: 41467_2019_13329_MOESM6_ESM.xlsx-Supplementary_Data_3-Unnamed_79
Caption: to Cluster A and Cluster C separately (Bonferroni-corrected p value < 0.0001; Supplementary Data **3**)  Supplementary Data 3
Genes (11): EEF1E1, GLIPR1, MAGOHB, ASNS, CALM2, CHST7, EFEMP1, CORO2A, CACNA1I, DIDO1, HDLBP

Column: 41467_2019_13329_MOESM6_ESM.xlsx-Supplementary_Data_3-Unnamed_80
Caption: to Cluster A and Cluster C separately (Bonferroni-corrected p value < 0.0001; Supplementary Data **3**)  Supplementary Data 3
Genes (11): COLGALT1, HEXA, DLG3, EFS, CALCA, BCAS1, CHSY3, CALM3, EEF2, MARCO, ASTN2

Column: 41467_2019_13329_MOESM6_ESM.xlsx-Supplementary_Data_3-Unnamed_81
Caption: to Cluster A and Cluster C separately (Bonferroni-corrected p value < 0.0001; Supplementary Data **3**)  Supplementary Data 3
Genes (11): MCM2, DLGAP5, ATAD2B, HK1, EIF2S2, CAMK2A, EGFR, TPD52, GPC1, CLIP3, CAP1

Column: 41467_2019_13329_MOESM6_ESM.xlsx-Supplementary_Data_3-Unnamed_82
Caption: to Cluster A and Cluster C separately (Bonferroni-corrected p value < 0.0001; Supplementary Data **3**)  Supplementary Data 3
Genes (11): CLMP, ELOVL2, ATF2, HK2, DMKN, EIF2S3, ARHGAP32, CAMK2D, CATSPER1, GPX7, MCM3
